Source: Rummagene, which extracts columns of genes from supplementary tables. Genes are given as human symbols even where the study used another organism, and not in the table's order.

Genes (7): ATP5PF, F2, F3, F5, F7, F8, F9
Column: pharmaceutics-13-00648.nxml--F_Code
Caption: of the prepared LUT-ENPs, while formula F3 showed the worst value, as shown in **Table 2**  Different dependent formulation parameters of LUT-ENPsF1F2F3F4F5F6F7F8F9

Paper: PMC8147467
